Paper: PMC3661751
Gene lists read by software from the paper's tables and supplementary files (Rummagene). Names were converted to human gene symbols, whatever the organism studied; row order is not kept.

Column: v1.xml-Table_1-FA-Associated_Genes
Genes (52): ATM, ATR, BLM, BRCA1, BRCA2, ERCC5, ERCC6, ERCC8, FANCC, FANCI, FANCM, RAD50, RAD51AP1, RAD51AP2, RAD51B, RAD51C, RAD52, RAD54B, RAD9B, RADIL, REV1, RMI1, UBE2E2, UBE2I, UBE2J2, UBE2NL, UBE2Q1, UBE3A, UBE4A, UBE4B, USP12, USP13, USP17L2, USP19, USP24, USP26, USP28, USP29, USP35, USP36, USP4, USP40, USP43, USP44, USP45, USP47, USP51, USP7, USP8, USP9X, USP9Y, WDR48
